Paper: PMC4831281
Gene lists read by software from the paper's tables and supplementary files (Rummagene). Names were converted to human gene symbols, whatever the organism studied; row order is not kept.

Column: CAM4-5-631.nxml--Gene
Caption: N08C**1**  Results of the 22 SNV genotypedrsIDABCB1rs2032582rs3213619ABCC2rs8187710BCL6CACNB2CAND1CYP1B1CYP2C8rs11572080rs1058930EPHA5ERBB4FGD4FZD3rs7833751LIMK2MISP/C19orf21NDRG1PITPNAXKR4
Genes (16): ABCB1 ABCC2 BCL6 CACNB2 CAND1 CYP1B1 CYP2C8 EPHA5 ERBB4 FGD4 FZD3 LIMK2 MISP NDRG1 PITPNA XKR4
